Source: Rummagene, which extracts columns of genes from supplementary tables. Genes are given as human symbols even where the study used another organism, and not in the table's order.

Genes (7): GAPDH, MMP2, MYH6, MYH7, NPPA, NPPB, TIMP2
Column: 13287_2022_2914_MOESM1_ESM.docx-0-Unnamed_0
Caption: Firstly, flow cytometry analysis demonstrated that HucMSCs express the typical surface markers of CD73, CD**1**  Additional file 1: Supplemental materials, methods, figures and tables

Paper: PMC9188247
